Paper: PMC5661873
Gene lists read by software from the paper's tables and supplementary files (Rummagene). Names were converted to human gene symbols, whatever the organism studied; row order is not kept.

Column: v1.xml-Table_1-Blood_group_system
Genes (5): KEL, ART4, CD55, RHAG, A4GALT
